Paper: PMC11541463
Gene lists read by software from the paper's tables and supplementary files (Rummagene). Names were converted to human gene symbols, whatever the organism studied; row order is not kept.

Column: mmc1.docx-1-ID
Genes (114): AASS, ABCA1, ABCG2, ABHD11, ACKR3, ADAMTS12, ADAMTS6, ADCY5, AMTN, AMZ1, ARHGAP20, ATP1B2, BBC3, BCAT1, C1orf21, CCBE1, CCN5, CDH2, CHAC1, CITED2, CMTM3, CNRIP1, COL5A2, CPE, DCLK1, DCN, DDIAS, DGKB, DLC1, DOK7, EHD3, EPCAM, FAM241A, FLT1, FOS, FRMD6, GGN, GHR, GLDC, GLIS3, GLP2R, GOT1, GRB10, HECW1, HMCN2, HPCAL4, HTR2B, HTR7, IER5L, IFIT2, IGFBP1, ILDR2, ISYNA1, KCNH1, KCNQ1, KLHL13, LARP6, LBH, LGR6, LVRN, MAMDC2, MAP4K4, MAP7, MAPK4, MYB, NMT2, NPR1, NPTX1, NR4A1, NTN1, OLFML1, PANX1, PCOLCE2, PDE2A, PDE7B, PDE9A, PDGFRB, PGF, PIANP, PIM1, PLCH2, PLCXD2, POGLUT2, PRNP, RAPGEFL1, RERG, RRAGD, SCN1B, SDC2, SEMA5B, SLC17A7, SLC51B, SMPD1, SOCS2, SOCS3, SPARC, SPRED1, SRGAP2, SVEP1, TCIM, TCN2, TGFB2, TJP1, TMEM170B, TMSB15A, TP53, TREM1, TSPAN18, TSPAN5, TUB, TUBB3, VTN, ZC2HC1A, ZNF331
